Paper: PMC3423410
Gene lists read by software from the paper's tables and supplementary files (Rummagene). Names were converted to human gene symbols, whatever the organism studied; row order is not kept.

Column: pone.0042711.s005.doc-0-Gene_symbol
Caption: gene and their potential role in disease have been compiled in a supplementary table (**Table S1**)  Biological data of the candidate genes proposed for sex-specific variation of mtDNA levels in the GAIT sample. (DOC)  Click here for additional data file
Genes (13): CHCHD4, PPARG, MRPL37, PARS2, OGG1, ATPAF1, CMPK2, UQCRH, CMPK1, MRPS25, CPT2, RNASEH1, TAMM41
